Paper: PMC9486472
Gene lists read by software from the paper's tables and supplementary files (Rummagene). Names were converted to human gene symbols, whatever the organism studied; row order is not kept.

Column: Table_4.xlsx-Sheet1-Table_S4_Immune_related_genes_IRGs_list
Caption: (33). Immune-related genes (IRGs) were obtained from the Immport database (https://www.immport.org/shared/genelists) and shown as **Table S4**  Click here for additional data file
Genes (1375): A2M, ABCC4, ACKR1, ACKR2, ACKR3, ACKR4, ACO1, ACTA1, ACTG1, ACVR1B, ACVR1C, ACVR2A, ACVR2B, ACVRL1, ADA2, ADAR, ADCYAP1R1, ADIPOQ, ADIPOR1, ADIPOR2, ADM, ADM2, ADRB1, ADRB2, ADRM1, AEN, AGER, AGRP, AGT, AGTR1, AGTR2, AHNAK, AIMP1, AKT1, AKT2, AKT3, ALB, AMBN, AMELX, AMH, AMHR2, ANGPT1, ANGPT4, ANGPTL1, ANGPTL2, ANGPTL3, ANGPTL4, ANGPTL5, ANGPTL6, ANGPTL7, ANOS1, ANXA6, AP3B1, APLN, APLNR, APOBEC3A, APOBEC3C, APOBEC3F, APOBEC3G, APOBEC3H, APOD, APOH, APOM, AQP9, AR, ARAF, AREG, ARG2, ARRB1, ARTN, AVP, AVPR1A, AVPR1B, AVPR2, AZGP1, AZU1, B2M, BACH2, BCL10, BCL3, BDNF, BECN1, BID, BIRC5, BLNK, BMP1, BMP10, BMP15, BMP2, BMP3, BMP4, BMP5, BMP6, BMP7, BMP8A, BMP8B, BMPR1A, BMPR1B, BMPR2, BPHL, BPI, BPIFA1, BPIFA2, BPIFA3, BPIFB1, BPIFB2, BPIFB3, BPIFB4, BPIFB6, BPIFC, BRAF, BRD8, BST2, BTC, BTK, C3, C3AR1, C5, C5AR1, C5AR2, C8G, CACYBP, CALCA, CALCB, CALCR, CALCRL, CALR, CAMP, CANX, CARD11, CASP3, CAT, CBL, CBLB, CBLC, CCK, CCL1, CCL11, CCL13, CCL14, CCL15, CCL16, CCL17, CCL18, CCL19, CCL2, CCL20, CCL21, CCL22, CCL23, CCL24, CCL25, CCL26, CCL27, CCL28, CCL3, CCL3L1, CCL3L3, CCL4, CCL4L1, CCL4L2, CCL5, CCL7, CCL8, CCN1, CCN2, CCN3, CCR1, CCR10, CCR3, CCR4, CCR5, CCR6, CCR7, CCR8, CCR9, CCRL2, CD14, CD19, CD1A, CD1B, CD1C, CD1D, CD1E, CD209, CD22, CD244, CD247, CD28, CD320, CD3D, CD3E, CD3G, CD4, CD40, CD40LG, CD48, CD70, CD72, CD74, CD79A, CD79B, CD81, CD86, CD8A, CD8B, CDC42, CDH1, CDK4, CDNF, CELA1, CER1, CETP, CGA, CGB1, CGB2, CGB3, CGB5, CGB7, CGB8, CHGA, CHGB, CHIT1, CHP1, CHP2, CHUK, CIITA, CKLF, CLCF1, CLDN4, CLEC11A, CLEC4M, CMA1, CMKLR1, CMTM1, CMTM2, CMTM3, CMTM4, CMTM5, CMTM6, CMTM7, CMTM8, CNTF, CNTFR, COLEC10, COLEC12, CORT, CR2, CRABP1, CRABP2, CREB1, CRH, CRHR1, CRHR2, CRIM1, CRIPTO, CRIPTO3, CRLF1, CRLF2, CRLF3, CRP, CSF1, CSF1R, CSF2, CSF2RA, CSF2RB, CSF3, CSF3R, CSH1, CSH2, CSHL1, CSK, CSPG5, CSRP1, CST4, CTF1, CTLA4, CTSB, CTSE, CTSG, CTSL, CTSS, CX3CL1, CX3CR1, CXCL1, CXCL10, CXCL11, CXCL12, CXCL13, CXCL14, CXCL16, CXCL17, CXCL2, CXCL3, CXCL5, CXCL6, CXCL8, CXCL9, CXCR1, CXCR2, CXCR3, CXCR4, CXCR5, CXCR6, CYBB, CYLD, CYSLTR1, CYSLTR2, DAXX, DCD, DCK, DDX17, DEFA1, DEFA1B, DEFA3, DEFA4, DEFA5, DEFA6, DEFB1, DEFB103A, DEFB103B, DEFB104A, DEFB104B, DEFB105A, DEFB105B, DEFB106A, DEFB106B, DEFB107A, DEFB107B, DEFB108B, DEFB110, DEFB112, DEFB113, DEFB114, DEFB115, DEFB116, DEFB118, DEFB119, DEFB121, DEFB123, DEFB124, DEFB125, DEFB126, DEFB127, DEFB128, DEFB129, DEFB130A, DEFB130B, DEFB131A, DEFB131B, DEFB132, DEFB134, DEFB135, DEFB136, DEFB4A, DEFB4B, DES, DHX58, DKK1, DLL4, DMBT1, DUOX1, DUOX2, EBI3, ECD, ECPAS, EDN1, EDN2, EDN3, EDNRA, EDNRB, EED, EGF, EGFR, EIF2AK2, ELANE, ELAVL1, ELN, ENDOU, ENG, EPGN, EPO, EPOR, EPPIN, ERAP1, ERAP2, EREG, ESM1, ESR1, ESR2, ESRRA, ESRRB, ESRRG, F2R, F2RL1, FABP12, FABP2, FABP3, FABP4, FABP5, FABP6, FABP7, FABP9, FAM3B, FAM3C, FAM3D, FAS, FASLG, FCER1G, FCGR2B, FCGR3A, FCGR3B, FCGRT, FCN2, FGA, FGF1, FGF10, FGF11, FGF12, FGF13, FGF14, FGF16, FGF17, FGF18, FGF19, FGF2, FGF20, FGF21, FGF22, FGF23, FGF3, FGF4, FGF5, FGF6, FGF7, FGF8, FGF9, FGFR1, FGFR2, FGFR3, FGFR4, FGFRL1, FGR, FIGNL2, FLT1, FLT3, FLT3LG, FLT4, FOS, FPR1, FPR2, FSHB, FSHR, FURIN, FYN, GAL, GALP, GALR2, GALR3, GAST, GBP2, GCG, GCGR, GDF1, GDF10, GDF11, GDF15, GDF2, GDF3, GDF5, GDF6, GDF7, GDF9, GDNF, GFAP, GH1, GH2, GHR, GHRH, GHRHR, GHRL, GHSR, GIP, GIPR, GKN1, GLP1R, GLP2R, GMFB, GMFG, GNAI1, GNLY, GNRH1, GNRH2, GNRHR, GPER1, GPHA2, GPHB5, GPI, GPR17, GPR32, GPR33, GRAP2, GRB2, GREM1, GREM2, GRK2, GRN, GRP, GSK3B, GUCA2A, GZMB, HAMP, HBEGF, HCK, HCST, HDAC1, HDGF, HDGFL3, HFE, HGF, HJV, HLA-A, HLA-B, HLA-C, HLA-DMA, HLA-DMB, HLA-DOA, HLA-DOB, HLA-DPA1, HLA-DPB1, HLA-DQA1, HLA-DQA2, HLA-DQB1, HLA-DRA, HLA-DRB1, HLA-DRB3, HLA-DRB4, HLA-DRB5, HLA-E, HLA-F, HLA-G, HMGB1, HMOX1, HNF4A, HNF4G, HRAS, HRG, HSP90AA1, HSP90AB1, HSPA1A, HSPA1B, HSPA1L, HSPA2, HSPA4, HSPA5, HSPA6, HSPA8, HTN1, HTN3, HTR1A, HTR3A, HTR3B, HTR3C, HTR3D, HTR3E, IAPP, ICAM1, ICAM2, ICOS, IDO1, IFI30, IFIH1, IFITM1, IFNA1, IFNA10, IFNA13, IFNA14, IFNA16, IFNA17, IFNA2, IFNA21, IFNA4, IFNA5, IFNA6, IFNA7, IFNA8, IFNAR1, IFNAR2, IFNB1, IFNE, IFNG, IFNGR1, IFNGR2, IFNK, IFNL1, IFNL2, IFNL3, IFNLR1, IFNW1, IGF1, IGF1R, IGF2, IGF2R, IGH, IGK, IGL, IKBKB, IKBKE, IKBKG, IL10, IL10RA, IL10RB, IL11, IL11RA, IL12A, IL12B, IL12RB1, IL12RB2, IL13, IL13RA1, IL13RA2, IL15, IL15RA, IL16, IL17A, IL17B, IL17C, IL17D, IL17F, IL17RA, IL17RB, IL17RC, IL17RD, IL17RE, IL18, IL18R1, IL18RAP, IL19, IL1A, IL1B, IL1R1, IL1R2, IL1RAP, IL1RN, IL2, IL20, IL20RA, IL20RB, IL21, IL21R, IL22, IL22RA1, IL22RA2, IL23A, IL23R, IL24, IL25, IL26, IL27, IL27RA, IL2RA, IL2RB, IL2RG, IL3, IL31, IL31RA, IL32, IL33, IL33R, IL34, IL36A, IL36B, IL36G, IL36R, IL36RN, IL37, IL38, IL3RA, IL4, IL4R, IL5, IL5RA, IL6, IL6R, IL6ST, IL7, IL7R, IL9, IL9R, ILK, INHA, INHBA, INHBB, INHBC, INHBE, INPP5D, INS, INS-IGF2, INSL3, INSL4, INSL5, INSL6, INSR, IREB2, IRF1, IRF3, IRF5, IRF7, IRF9, ISG15, ISG20, ISG20L2, ITGAL, ITGAV, ITGB2, ITK, JAG1, JAG2, JAK1, JAK2, JUN, JUND, KCNH2, KDR, KIR2DL1, KIR2DL2, KIR2DL3, KIR2DL4, KIR2DL5A, KIR2DS1, KIR2DS3, KIR2DS4, KIR2DS5, KIR3DL1, KIR3DL2, KIR3DL3, KITLG, KL, KLKB1, KLRC1, KLRC2, KLRC3, KLRC4, KLRD1, KLRK1, KNG1, KRAS, LACRT, LALBA, LANCL1, LAT, LBP, LCK, LCN1, LCN10, LCN12, LCN15, LCN2, LCN6, LCN8, LCN9, LCNL1, LCP2, LEAP2, LECT2, LEFTY1, LEFTY2, LEP, LEPR, LGMN, LGR4, LGR5, LGR6, LHB, LHCGR, LIF, LIFR, LILRB3, LIMS1, LMBR1, LMBR1L, LOC102723407, LOC102724971, LPA, LRP1, LRSAM1, LTA, LTB, LTB4R, LTB4R2, LTBP1, LTBP2, LTBP3, LTBP4, LTBR, LTF, LYN, LYZ, MALT1, MANF, MAP2K1, MAP2K2, MAP3K14, MAP3K8, MAPK1, MAPK14, MAPK3, MAPK8, MAPT, MARCO, MASP1, MASP2, MAVS, MBL2, MC1R, MC2R, MC3R, MC4R, MCHR1, MCHR2, MDK, MET, MIA, MICA, MICB, MIF, MLN, MLNR, MMP12, MMP9, MPL, MPO, MR1, MSR1, MSTN, MTNR1A, MTNR1B, MUC4, MUC5AC, MX1, MX2, MYDGF, NAMPT, NCK1, NCK2, NCOR2, NCR1, NCR2, NCR3, NDP, NDRG1, NEDD4, NENF, NEO1, NFAT5, NFATC1, NFATC2, NFATC3, NFATC4, NFKB1, NFKBIA, NFKBIB, NFKBIE, NFKBIZ, NFYA, NFYB, NFYC, NGF, NGFR, NLRX1, NMB, NMBR, NOD1, NOD2, NODAL, NOS1, NOS2, NOX1, NOX3, NOX4, NOX5, NPFF, NPPA, NPPB, NPPC, NPR1, NPR3, NPY, NR0B1, NR0B2, NR1D1, NR1D2, NR1H2, NR1H3, NR1H4, NR1I2, NR1I3, NR2C1, NR2C2, NR2E1, NR2E3, NR2F1, NR2F2, NR2F6, NR3C1, NR3C2, NR4A1, NR4A2, NR4A3, NR5A1, NR5A2, NR6A1, NRAS, NRG1, NRG2, NRG3, NRG4, NRP1, NRP2, NRTN, NTF3, NTF4, NTS, NUDT6, OAS1, OASL, OBP2A, OBP2B, OGFR, OGN, OLR1, OPRD1, OPRK1, OPRL1, OPRM1, ORM1, ORM2, OSGIN1, OSM, OSMR, OSTN, OXT, OXTR, PAEP, PAK1, PAK2, PAK3, PAK4, PAK5, PAK6, PCSK1, PCSK2, PDCD1, PDF, PDGFA, PDGFB, PDGFC, PDGFD, PDGFRA, PDGFRB, PDGFRL, PDIA2, PDIA3, PDK1, PDYN, PENK, PF4, PF4V1, PGC, PGF, PGLYRP1, PGLYRP2, PGLYRP3, PGLYRP4, PGR, PGRMC2, PI15, PI3, PIK3CA, PIK3CB, PIK3CD, PIK3CG, PIK3R1, PIK3R2, PIK3R3, PIK3R5, PLA2G2A, PLAAT4, PLAU, PLAUR, PLCG1, PLCG2, PLSCR1, PLTP, PLXNA1, PLXNA2, PLXNA3, PLXNA4, PLXNB1, PLXNB2, PLXNB3, PLXNC1, PLXND1, PMCH, PML, PMP2, PNOC, POMC, PPARA, PPARD, PPARG, PPBP, PPIA, PPP3CA, PPP3CB, PPP3CC, PPP3R1, PPP3R2, PPP4C, PPY, PRDX1, PRDX2, PRF1, PRKCA, PRKCB, PRKCG, PRKCQ, PRL, PRLH, PRLHR, PRLR, PROC, PROCR, PROK1, PROK2, PRTN3, PSMB8, PSMC1, PSMC2, PSMC3, PSMC4, PSMC5, PSMC6, PSMD1, PSMD10, PSMD11, PSMD13, PSMD14, PSMD2, PSMD3, PSMD4, PSMD5, PSMD6, PSMD7, PSMD8, PSME1, PSME2, PSME3, PSPN, PTAFR, PTGDR, PTGDR2, PTGDS, PTGER1, PTGER2, PTGER3, PTGER4, PTGFR, PTGS2, PTH, PTH1R, PTH2, PTH2R, PTHLH, PTK2, PTK2B, PTN, PTPN11, PTPN6, PTPRC, PTX3, PYY, QRFP, R3HDML, RABEP1, RABEP2, RAC1, RAC2, RAC3, RAET1E, RAET1G, RAET1L, RAF1, RARA, RARB, RARG, RASGRP1, RASGRP3, RBP1, RBP2, RBP4, RBP5, RBP7, REG1A, REG3G, RELA, RELB, RETN, RETNLB, RFX5, RFXANK, RFXAP, RHOA, RIGI, RLN1, RLN2, RLN3, RNASE2, RNASE3, RNASE7, RNASEL, ROBO1, ROBO2, ROBO3, RORA, RORB, RORC, RSAD2, RXFP1, RXFP2, RXFP3, RXRA, RXRB, RXRG, S100A1, S100A10, S100A11, S100A12, S100A13, S100A14, S100A16, S100A2, S100A3, S100A5, S100A6, S100A7, S100A7A, S100A8, S100A9, S100B, S100G, S100P, S100Z, S1PR1, S1PR2, SAA1, SAA2, SBDS, SCG2, SCGB3A1, SCT, SCTR, SDC1, SDC2, SDC3, SDC4, SECTM1, SEM1, SEMA3A, SEMA3B, SEMA3C, SEMA3D, SEMA3E, SEMA3F, SEMA3G, SEMA4A, SEMA4B, SEMA4C, SEMA4D, SEMA4F, SEMA4G, SEMA5A, SEMA5B, SEMA6A, SEMA6B, SEMA6C, SEMA6D, SEMA7A, SEMG1, SEMG2, SEPTIN7, SERPINA3, SERPIND1, SFTPA1, SFTPA2, SFTPD, SH2D1A, SH2D1B, SH3BP2, SHC1, SHC2, SHC3, SHC4, SKIC2, SLC10A2, SLC11A1, SLC22A17, SLC29A3, SLC40A1, SLIT1, SLIT2, SLPI, SLURP1, SOCS1, SOCS3, SOD1, SORT1, SOS1, SOS2, SP1, SPAG11A, SPAG11B, SPINK5, SPP1, SRC, SST, SSTR1, SSTR2, SSTR5, STAB2, STAT1, STAT3, STC1, STC2, STING1, SYK, SYTL1, TAC1, TACR1, TAFA1, TAFA2, TAFA3, TAFA4, TAFA5, TANK, TAP1, TAP2, TAPBP, TAPBPL, TBK1, TCF7L2, TCHHL1, TEC, TEK, TFR2, TFRC, TG, TGFA, TGFB1, TGFB2, TGFB3, TGFBR1, TGFBR2, TGFBR3, THBS1, THPO, THRA, THRB, TIE1, TINAGL1, TK2, TKFC, TLR1, TLR2, TLR3, TLR4, TLR7, TLR8, TMPRSS6, TMSB10, TMSB15A, TMSB15B, TMSB4X, TMSB4Y, TNC, TNF, TNFAIP3, TNFRSF10A, TNFRSF10B, TNFRSF10C, TNFRSF10D, TNFRSF11A, TNFRSF11B, TNFRSF12A, TNFRSF13B, TNFRSF13C, TNFRSF14, TNFRSF17, TNFRSF18, TNFRSF19, TNFRSF1A, TNFRSF1B, TNFRSF21, TNFRSF25, TNFRSF4, TNFRSF6B, TNFRSF8, TNFRSF9, TNFSF10, TNFSF11, TNFSF12, TNFSF13, TNFSF13B, TNFSF14, TNFSF15, TNFSF18, TNFSF4, TNFSF8, TNFSF9, TOR2A, TPM2, TPT1, TRAF3, TRH, TRHR, TRIM22, TRIM27, TRIM5, TRPC4AP, TSHB, TSHR, TSLP, TUBB3, TXK, TXLNA, TYK2, TYMP, TYROBP, UBR1, UBXN1, UCN, UCN2, UCN3, ULBP1, ULBP2, ULBP3, UMODL1, UNC93B1, UTS2, UTS2B, VAV1, VAV2, VAV3, VCAM1, VDR, VEGFA, VEGFB, VEGFC, VEGFD, VGF, VIM, VIP, VIPR1, VIPR2, VTN, WFDC2, WFIKKN1, WNT5A, XCL1, XCL2, XCR1, ZAP70, ZC3HAV1, ZC3HAV1L, ZYX

Column: Table_4.xlsx-Sheet2-Symbol
Caption: (33). Immune-related genes (IRGs) were obtained from the Immport database (https://www.immport.org/shared/genelists) and shown as **Table S4**  Click here for additional data file
Genes (1368): A2M, ABCC4, ACKR1, ACKR2, ACKR3, ACKR4, ACO1, ACTA1, ACTG1, ACVR1B, ACVR1C, ACVR2A, ACVR2B, ACVRL1, ADA2, ADAR, ADCYAP1R1, ADIPOQ, ADIPOR1, ADIPOR2, ADM, ADM2, ADRB1, ADRB2, ADRM1, AEN, AGER, AGRP, AGT, AGTR1, AGTR2, AHNAK, AIMP1, AKT1, AKT2, AKT3, ALB, AMBN, AMELX, AMH, AMHR2, ANGPT1, ANGPT4, ANGPTL1, ANGPTL2, ANGPTL3, ANGPTL4, ANGPTL5, ANGPTL6, ANGPTL7, ANOS1, ANXA6, AP3B1, APLN, APLNR, APOBEC3A, APOBEC3C, APOBEC3F, APOBEC3G, APOBEC3H, APOD, APOH, APOM, AQP9, AR, ARAF, AREG, ARG2, ARRB1, ARTN, AVP, AVPR1A, AVPR1B, AVPR2, AZGP1, AZU1, B2M, BACH2, BCL10, BCL3, BDNF, BECN1, BID, BIRC5, BLNK, BMP1, BMP10, BMP15, BMP2, BMP3, BMP4, BMP5, BMP6, BMP7, BMP8A, BMP8B, BMPR1A, BMPR1B, BMPR2, BPHL, BPI, BPIFA1, BPIFA2, BPIFA3, BPIFB1, BPIFB2, BPIFB3, BPIFB4, BPIFB6, BPIFC, BRAF, BRD8, BST2, BTC, BTK, C3, C3AR1, C5, C5AR1, C5AR2, C8G, CACYBP, CALCA, CALCB, CALCR, CALCRL, CALR, CAMP, CANX, CARD11, CASP3, CAT, CBL, CBLB, CBLC, CCK, CCL1, CCL11, CCL13, CCL14, CCL15, CCL16, CCL17, CCL18, CCL19, CCL2, CCL20, CCL21, CCL22, CCL23, CCL24, CCL25, CCL26, CCL27, CCL28, CCL3, CCL3L1, CCL3L3, CCL4, CCL4L1, CCL5, CCL7, CCL8, CCN1, CCN2, CCN3, CCR1, CCR10, CCR3, CCR4, CCR5, CCR6, CCR7, CCR8, CCR9, CCRL2, CD14, CD19, CD1A, CD1B, CD1C, CD1D, CD1E, CD209, CD22, CD244, CD247, CD28, CD320, CD3D, CD3E, CD3G, CD4, CD40, CD40LG, CD48, CD70, CD72, CD74, CD79A, CD79B, CD81, CD86, CD8A, CD8B, CDC42, CDH1, CDK4, CDNF, CELA1, CER1, CETP, CGA, CGB1, CGB2, CGB3, CGB7, CHGA, CHGB, CHIT1, CHP1, CHP2, CHUK, CIITA, CKLF, CLCF1, CLDN4, CLEC11A, CLEC4M, CMA1, CMKLR1, CMTM1, CMTM2, CMTM3, CMTM4, CMTM5, CMTM6, CMTM7, CMTM8, CNTF, CNTFR, COLEC10, COLEC12, CORT, CR2, CRABP1, CRABP2, CREB1, CRH, CRHR1, CRHR2, CRIM1, CRIPTO, CRIPTO3, CRLF1, CRLF2, CRLF3, CRP, CSF1, CSF1R, CSF2, CSF2RA, CSF2RB, CSF3, CSF3R, CSH1, CSH2, CSHL1, CSK, CSPG5, CSRP1, CST4, CTF1, CTLA4, CTSB, CTSE, CTSG, CTSL, CTSS, CX3CL1, CX3CR1, CXCL1, CXCL10, CXCL11, CXCL12, CXCL13, CXCL14, CXCL16, CXCL17, CXCL2, CXCL3, CXCL5, CXCL6, CXCL8, CXCL9, CXCR1, CXCR2, CXCR3, CXCR4, CXCR5, CXCR6, CYBB, CYLD, CYSLTR1, CYSLTR2, DAXX, DCD, DCK, DDX17, DEFA1, DEFA1B, DEFA3, DEFA4, DEFA5, DEFA6, DEFB1, DEFB103A, DEFB103B, DEFB104A, DEFB104B, DEFB105A, DEFB105B, DEFB106A, DEFB106B, DEFB107A, DEFB107B, DEFB108B, DEFB110, DEFB112, DEFB113, DEFB114, DEFB115, DEFB116, DEFB118, DEFB119, DEFB121, DEFB123, DEFB124, DEFB125, DEFB126, DEFB127, DEFB128, DEFB129, DEFB130A, DEFB130B, DEFB131A, DEFB131B, DEFB132, DEFB134, DEFB135, DEFB136, DEFB4A, DES, DHX58, DKK1, DLL4, DMBT1, DUOX1, DUOX2, EBI3, ECD, ECPAS, EDN1, EDN2, EDN3, EDNRA, EDNRB, EED, EGF, EGFR, EIF2AK2, ELANE, ELAVL1, ELN, ENDOU, ENG, EPGN, EPO, EPOR, EPPIN, ERAP1, ERAP2, EREG, ESM1, ESR1, ESR2, ESRRA, ESRRB, ESRRG, F2R, F2RL1, FABP12, FABP2, FABP3, FABP4, FABP5, FABP6, FABP7, FABP9, FAM3B, FAM3C, FAM3D, FAS, FASLG, FCER1G, FCGR2B, FCGR3A, FCGR3B, FCGRT, FCN2, FGA, FGF1, FGF10, FGF11, FGF12, FGF13, FGF14, FGF16, FGF17, FGF18, FGF19, FGF2, FGF20, FGF21, FGF22, FGF23, FGF3, FGF4, FGF5, FGF6, FGF7, FGF8, FGF9, FGFR1, FGFR2, FGFR3, FGFR4, FGFRL1, FGR, FIGNL2, FLT1, FLT3, FLT3LG, FLT4, FOS, FPR1, FPR2, FSHB, FSHR, FURIN, FYN, GAL, GALP, GALR2, GALR3, GAST, GBP2, GCG, GCGR, GDF1, GDF10, GDF11, GDF15, GDF2, GDF3, GDF5, GDF6, GDF7, GDF9, GDNF, GFAP, GH1, GH2, GHR, GHRH, GHRHR, GHRL, GHSR, GIP, GIPR, GKN1, GLP1R, GLP2R, GMFB, GMFG, GNAI1, GNLY, GNRH1, GNRH2, GNRHR, GPER1, GPHA2, GPHB5, GPI, GPR17, GPR32, GPR33, GRAP2, GRB2, GREM1, GREM2, GRK2, GRN, GRP, GSK3B, GUCA2A, GZMB, HAMP, HBEGF, HCK, HCST, HDAC1, HDGF, HDGFL3, HFE, HGF, HJV, HLA-A, HLA-B, HLA-C, HLA-DMA, HLA-DMB, HLA-DOA, HLA-DOB, HLA-DPA1, HLA-DPB1, HLA-DQA1, HLA-DQA2, HLA-DQB1, HLA-DRA, HLA-DRB1, HLA-DRB3, HLA-DRB4, HLA-DRB5, HLA-E, HLA-F, HLA-G, HMGB1, HMOX1, HNF4A, HNF4G, HRAS, HRG, HSP90AA1, HSP90AB1, HSPA1A, HSPA1B, HSPA1L, HSPA2, HSPA4, HSPA5, HSPA6, HSPA8, HTN1, HTN3, HTR1A, HTR3A, HTR3B, HTR3C, HTR3D, HTR3E, IAPP, ICAM1, ICAM2, ICOS, IDO1, IFI30, IFIH1, IFITM1, IFNA1, IFNA10, IFNA13, IFNA14, IFNA16, IFNA17, IFNA2, IFNA21, IFNA4, IFNA5, IFNA6, IFNA7, IFNA8, IFNAR1, IFNAR2, IFNB1, IFNE, IFNG, IFNGR1, IFNGR2, IFNK, IFNL1, IFNL2, IFNL3, IFNLR1, IFNW1, IGF1, IGF1R, IGF2, IGF2R, IGL, IKBKB, IKBKE, IKBKG, IL10, IL10RA, IL10RB, IL11, IL11RA, IL12A, IL12B, IL12RB1, IL12RB2, IL13, IL13RA1, IL13RA2, IL15, IL15RA, IL16, IL17A, IL17B, IL17C, IL17D, IL17F, IL17RA, IL17RB, IL17RC, IL17RD, IL17RE, IL18, IL18R1, IL18RAP, IL19, IL1A, IL1B, IL1R1, IL1R2, IL1RAP, IL1RN, IL2, IL20, IL20RA, IL20RB, IL21, IL21R, IL22, IL22RA1, IL22RA2, IL23A, IL23R, IL24, IL25, IL26, IL27, IL27RA, IL2RA, IL2RB, IL2RG, IL3, IL31, IL31RA, IL32, IL33, IL33R, IL34, IL36A, IL36B, IL36G, IL36R, IL36RN, IL37, IL38, IL3RA, IL4, IL4R, IL5, IL5RA, IL6, IL6R, IL6ST, IL7, IL7R, IL9, IL9R, ILK, INHA, INHBA, INHBB, INHBC, INHBE, INPP5D, INS, INS-IGF2, INSL3, INSL4, INSL5, INSL6, INSR, IREB2, IRF1, IRF3, IRF5, IRF7, IRF9, ISG15, ISG20, ISG20L2, ITGAL, ITGAV, ITGB2, ITK, JAG1, JAG2, JAK1, JAK2, JUN, JUND, KCNH2, KDR, KIR2DL1, KIR2DL2, KIR2DL3, KIR2DL4, KIR2DL5A, KIR2DS1, KIR2DS3, KIR2DS4, KIR2DS5, KIR3DL1, KIR3DL2, KIR3DL3, KITLG, KL, KLKB1, KLRC1, KLRC2, KLRC3, KLRC4, KLRD1, KLRK1, KNG1, KRAS, LACRT, LALBA, LANCL1, LAT, LBP, LCK, LCN1, LCN10, LCN12, LCN15, LCN2, LCN6, LCN8, LCN9, LCNL1, LCP2, LEAP2, LECT2, LEFTY1, LEFTY2, LEP, LEPR, LGMN, LGR4, LGR5, LGR6, LHB, LHCGR, LIF, LIFR, LILRB3, LIMS1, LMBR1, LMBR1L, LOC102723407, LOC102724971, LPA, LRP1, LRSAM1, LTA, LTB, LTB4R, LTB4R2, LTBP1, LTBP2, LTBP3, LTBP4, LTBR, LTF, LYN, LYZ, MALT1, MANF, MAP2K1, MAP2K2, MAP3K14, MAP3K8, MAPK1, MAPK14, MAPK3, MAPK8, MAPT, MARCO, MASP1, MASP2, MAVS, MBL2, MC1R, MC2R, MC3R, MC4R, MCHR1, MCHR2, MDK, MET, MIA, MICA, MICB, MIF, MLN, MLNR, MMP12, MMP9, MPL, MPO, MR1, MSR1, MSTN, MTNR1A, MTNR1B, MUC4, MUC5AC, MX1, MX2, MYDGF, NAMPT, NCK1, NCK2, NCOR2, NCR1, NCR2, NCR3, NDP, NDRG1, NEDD4, NENF, NEO1, NFAT5, NFATC1, NFATC2, NFATC3, NFATC4, NFKB1, NFKBIA, NFKBIB, NFKBIE, NFKBIZ, NFYA, NFYB, NFYC, NGF, NGFR, NLRX1, NMB, NMBR, NOD1, NOD2, NODAL, NOS1, NOS2, NOX1, NOX3, NOX4, NOX5, NPFF, NPPA, NPPB, NPPC, NPR1, NPR3, NPY, NR0B1, NR0B2, NR1D1, NR1D2, NR1H2, NR1H3, NR1H4, NR1I2, NR1I3, NR2C1, NR2C2, NR2E1, NR2E3, NR2F1, NR2F2, NR2F6, NR3C1, NR3C2, NR4A1, NR4A2, NR4A3, NR5A1, NR5A2, NR6A1, NRAS, NRG1, NRG2, NRG3, NRG4, NRP1, NRP2, NRTN, NTF3, NTF4, NTS, NUDT6, OAS1, OASL, OBP2A, OBP2B, OGFR, OGN, OLR1, OPRD1, OPRK1, OPRL1, OPRM1, ORM1, ORM2, OSGIN1, OSM, OSMR, OSTN, OXT, OXTR, PAEP, PAK1, PAK2, PAK3, PAK4, PAK5, PAK6, PCSK1, PCSK2, PDCD1, PDF, PDGFA, PDGFB, PDGFC, PDGFD, PDGFRA, PDGFRB, PDGFRL, PDIA2, PDIA3, PDK1, PDYN, PENK, PF4, PF4V1, PGC, PGF, PGLYRP1, PGLYRP2, PGLYRP3, PGLYRP4, PGR, PGRMC2, PI15, PI3, PIK3CA, PIK3CB, PIK3CD, PIK3CG, PIK3R1, PIK3R2, PIK3R3, PIK3R5, PLA2G2A, PLAAT4, PLAU, PLAUR, PLCG1, PLCG2, PLSCR1, PLTP, PLXNA1, PLXNA2, PLXNA3, PLXNA4, PLXNB1, PLXNB2, PLXNB3, PLXNC1, PLXND1, PMCH, PML, PMP2, PNOC, POMC, PPARA, PPARD, PPARG, PPBP, PPIA, PPP3CA, PPP3CB, PPP3CC, PPP3R1, PPP3R2, PPP4C, PPY, PRDX1, PRDX2, PRF1, PRKCA, PRKCB, PRKCG, PRKCQ, PRL, PRLH, PRLHR, PRLR, PROC, PROCR, PROK1, PROK2, PRTN3, PSMB8, PSMC1, PSMC2, PSMC3, PSMC4, PSMC5, PSMC6, PSMD1, PSMD10, PSMD11, PSMD13, PSMD14, PSMD2, PSMD3, PSMD4, PSMD5, PSMD6, PSMD7, PSMD8, PSME1, PSME2, PSME3, PSPN, PTAFR, PTGDR, PTGDR2, PTGDS, PTGER1, PTGER2, PTGER3, PTGER4, PTGFR, PTGS2, PTH, PTH1R, PTH2, PTH2R, PTHLH, PTK2, PTK2B, PTN, PTPN11, PTPN6, PTPRC, PTX3, PYY, QRFP, R3HDML, RABEP1, RABEP2, RAC1, RAC2, RAC3, RAET1E, RAET1G, RAET1L, RAF1, RARA, RARB, RARG, RASGRP1, RASGRP3, RBP1, RBP2, RBP4, RBP5, RBP7, REG1A, REG3G, RELA, RELB, RETN, RETNLB, RFX5, RFXANK, RFXAP, RHOA, RIGI, RLN1, RLN2, RLN3, RNASE2, RNASE3, RNASE7, RNASEL, ROBO1, ROBO2, ROBO3, RORA, RORB, RORC, RSAD2, RXFP1, RXFP2, RXFP3, RXRA, RXRB, RXRG, S100A1, S100A10, S100A11, S100A12, S100A13, S100A14, S100A16, S100A2, S100A3, S100A5, S100A6, S100A7, S100A7A, S100A8, S100A9, S100B, S100G, S100P, S100Z, S1PR1, S1PR2, SAA1, SAA2, SBDS, SCG2, SCGB3A1, SCT, SCTR, SDC1, SDC2, SDC3, SDC4, SECTM1, SEMA3A, SEMA3B, SEMA3C, SEMA3D, SEMA3E, SEMA3F, SEMA3G, SEMA4A, SEMA4B, SEMA4C, SEMA4D, SEMA4F, SEMA4G, SEMA5A, SEMA5B, SEMA6A, SEMA6B, SEMA6C, SEMA6D, SEMA7A, SEMG1, SEMG2, SEPTIN7, SERPINA3, SERPIND1, SFTPA1, SFTPA2, SFTPD, SH2D1A, SH2D1B, SH3BP2, SHC1, SHC2, SHC3, SHC4, SKIC2, SLC10A2, SLC11A1, SLC22A17, SLC29A3, SLC40A1, SLIT1, SLIT2, SLPI, SLURP1, SOCS1, SOCS3, SOD1, SORT1, SOS1, SOS2, SP1, SPAG11A, SPAG11B, SPINK5, SPP1, SRC, SST, SSTR1, SSTR2, SSTR5, STAB2, STAT1, STAT3, STC1, STC2, STING1, SYK, SYTL1, TAC1, TACR1, TAFA1, TAFA2, TAFA3, TAFA4, TAFA5, TANK, TAP1, TAP2, TAPBP, TAPBPL, TBK1, TCF7L2, TCHHL1, TEC, TEK, TFR2, TFRC, TG, TGFA, TGFB1, TGFB2, TGFB3, TGFBR1, TGFBR2, TGFBR3, THBS1, THPO, THRA, THRB, TIE1, TINAGL1, TK2, TKFC, TLR1, TLR2, TLR3, TLR4, TLR7, TLR8, TMPRSS6, TMSB10, TMSB15A, TMSB15B, TMSB4X, TMSB4Y, TNC, TNF, TNFAIP3, TNFRSF10A, TNFRSF10B, TNFRSF10C, TNFRSF10D, TNFRSF11A, TNFRSF11B, TNFRSF12A, TNFRSF13B, TNFRSF13C, TNFRSF14, TNFRSF17, TNFRSF18, TNFRSF19, TNFRSF1A, TNFRSF1B, TNFRSF21, TNFRSF25, TNFRSF4, TNFRSF6B, TNFRSF8, TNFRSF9, TNFSF10, TNFSF11, TNFSF12, TNFSF13, TNFSF13B, TNFSF14, TNFSF15, TNFSF18, TNFSF4, TNFSF8, TNFSF9, TOR2A, TPM2, TPT1, TRAF3, TRH, TRHR, TRIM22, TRIM27, TRIM5, TRPC4AP, TSHB, TSHR, TSLP, TUBB3, TXK, TXLNA, TYK2, TYMP, TYROBP, UBR1, UBXN1, UCN, UCN2, UCN3, ULBP1, ULBP2, ULBP3, UMODL1, UNC93B1, UTS2, UTS2B, VAV1, VAV2, VAV3, VCAM1, VDR, VEGFA, VEGFB, VEGFC, VEGFD, VGF, VIM, VIP, VIPR1, VIPR2, VTN, WFDC2, WFIKKN1, WNT5A, XCL1, XCL2, XCR1, ZAP70, ZC3HAV1, ZC3HAV1L, ZYX
